Paper: PMC3831521
Gene lists read by software from the paper's tables and supplementary files (Rummagene). Names were converted to human gene symbols, whatever the organism studied; row order is not kept.

Column: v1.xml-Table_1-Cytokine
Genes (17): CCL2, CCL5, CSF2, CSF3, CXCL10, IL10, IL13, IL15, IL17A, IL1RN, IL2, IL4, IL5, IL6, IL7, IL9, VEGFA
